Source: Rummagene, which extracts columns of genes from supplementary tables. Genes are given as human symbols even where the study used another organism, and not in the table's order.

Genes (390): TADA2A, GAS7, TM9SF3, PBX4, ZNF544, SPTBN2, TANGO6, AP3D1, DENND6B, ATXN7L3B, TMEM132C, CALCA, ENO2, ATP2A3, NALF2, CPEB1, ARL14EP, DENND5B, RNF121, HPS6, HPX, CCDC184, ATP6V0C, LGMN, PPFIA2, DLGAP4, KRT8, RPA1, CCDC6, HSPA8, GRIN1, KCNA1, GALNT16, CELF2, KDM2B, BTBD2, IER2, CACUL1, MED26, C2CD4C, RAB27B, KNSTRN, GCAT, YPEL2, LBHD2, PANX1, DESI1, SH3KBP1, BRINP1, MISP, KRT86, HS3ST4, KRTAP5-1, KIAA1549L, EPB41L3, EGR3, COPS2, EIF2AK4, TSPAN7, LCN15, ZSWIM3, NUDT4, NOS2, SS18L1, ATP6V1C1, IQSEC2, CD99L2, PTPRA, RACGAP1, KCNH6, SGSM1, TAOK3, PEAK1, SCN4B, PIGT, SIRPA, SUPT16H, ARNT2, ACTR6, FBXO10, ZFR2, SFTPD, EIF5, IGLON5, PALM, SCARB1, GDI1, HOMER2, PIP5KL1, ZFP64, ZNF93, KCTD17, JMJD6, EPB41L1, ME3, DCAF10, PRRT2, GRINA, RNF139, BMP2, SLC37A4, FBXL14, ZNF628, ZNF66, APLP2, RTL5, TEF, AGAP2, KATNAL1, AMIGO2, ST8SIA5, GPR179, MTDH, TTLL1, NUTM2B, KISS1R, SPATS2, OR2C1, TMEM229B, DIRAS1, KBTBD3, RAE1, PRDM10, ZBTB25, DCAF11, TUBA8, KLHL13, PDE1B, STK24, MYH10, FOXK2, SEL1L, ANO5, WFDC2, ZNF317, TTC9B, PARP6, SCAF1, SUMO3, NOVA2, BHLHE22, MYZAP, INSC, TEX29, FRAT2, P2RX5, GNG2, EPS8L1, ZNF468, CHST15, EPOP, ARIH1, MAPKAP1, CDIPT, GOT2, PUS1, LSM12, RMI1, ULK3, UPF2, KLHL26, IRGQ, PPP6R1, SLC25A45, SNN, RNF34, TESK1, FGF22, TOMM34, UBL3, MMP15, TUBGCP5, LARP4B, MARK4, PTPRT, CBARP, SUCLA2, TM6SF1, CPLX3, CRHR1, TM2D3, ZNF681, ELAVL2, WDR5, NECAB1, DOCK4, ZNF630, PACS1, ST8SIA3, NETO1, CHUK, SNX32, ZBTB45, TBC1D30, MMS19, PKP3, TECTA, TM9SF4, GLB1L2, SPNS2, CPNE7, ALPK3, DLG4, PSCA, STIP1, CBX7, PNMA1, GNA11, TCF20, RBBP9, MICU1, KRT23, TMX3, SMIM10L2B, GRIK1, HUNK, TMPRSS9, PRR4, ZNF41, FBXW5, CCDC25, NRSN2, BAG5, FBXO27, BMAL2, CDR2, CLDN6, CTIF, CBLN1, ZNF549, MYO5A, DEF8, MMP17, SACK1D, ZNF682, FSIP1, CNTNAP3, CLSTN3, LRRC57, OSBPL8, FASTKD5, DBNDD1, SMURF1, CDIP1, PIF1, SPIRE2, ANKEF1, PNMA6F, IRS2, GART, CACNB2, ESRP2, TIMM29, DDX54, ZPR1, RC3H2, COQ6, TM6SF2, KCNN4, PWWP3A, IPO4, ZKSCAN2, DBP, TIGAR, RALYL, MTRFR, USP10, ACOT4, SLC39A14, C2CD5, PABPC1L2B, RHEBL1, TP53TG3D, VAMP2, AP3M1, INSM1, FRRS1L, MGRN1, STS, SLX9, ACTR3C, FAM86B1, SHFL, ZNF667, CCDC86, DNAAF9, FAM161B, ADAD2, PRDM11, CLTC, N4BP1, CHAC1, CDH2, MIEF2, RCOR2, ALKBH5, PHYHIPL, KBTBD6, RNF24, LYSMD2, SV2B, CNNM1, ZNF33B, CRIP2, LRRC49, CDC25B, SSBP4, MARK2, SGSM2, NDRG3, ADAMTS5, DUSP3, NUDT10, ZNF711, CKMT1B, INPP5A, ARHGEF7, GAREM1, ZSWIM4, SIN3B, ZNF335, CASK, EARS2, ASMTL, NLGN2, ZNF774, YWHAZ, FNDC3A, SPOCK2, DPYSL4, ACTR3B, ZNF585A, NUAK1, KLF16, PTMS, JPH1, KBTBD7, PPTC7, DDX21, GOLGA7B, FBXO21, REM2, BBIP1, GRIPAP1, ZNF215, OLFM1, NAB2, RLIM, PRDM4, APP, NOPCHAP1, LINGO1, AKR1E2, PLPPR2, ZNF707, GGA3, SBNO1, TESMIN, LPIN2, MAFG, COG1, POU6F1, KCNIP2, NRIP1, INCENP, TSPYL5, CCDC91, GLYR1, TPX2, TPSB2, TMEM8B, DOK6, TUSC3, PITPNM2, PTPA, SYNGR3, ZFP37, CHIC1, DOLK, EIF2S3B, LRRC37B, ZNF154, SNURF, CDIN1, PPP3CB, SLC30A4, MMD, STN1, SP6, BLOC1S3
Column: elife-70779-fig8-data2.xlsx-Raw_enrichment_results-Unnamed_133
Caption: of the adjusted p-value of each term. See also Figure 8—source data 1 and **Figure 8—source data 2**  Enrichment results of the genes in the consensus module (colored ‘turquoise’)

Genes (381): GDAP1, MPP2, ZNF592, ANGPTL6, GRB2, B4GALT6, CYP24A1, FAR2, EPN1, FNDC3A, GALNT9, BAHD1, SLC39A9, SMIM17, MCAT, MRPS16, SLC35C1, MAGEL2, CCDC6, ULK1, MYBBP1A, TM7SF3, COL5A1, FUT1, KRT18, PALM, ZNF559-ZNF177, MGRN1, HDIP1, HAUS2, CELF6, ZNF430, MBTPS2, PIP4K2B, SSTR3, AKAP5, RTF1, FERRY3, TGM1, MYADM, ZNF213, VAPB, NXPH4, PTGR3, WFDC2, C12orf75, CEMIP, CYP7B1, SACK1H, PNCK, RABGGTA, SOX1, DOC2B, NAGPA, PCCA, PACSIN2, PLCB1, USP7, SLC16A2, EXOC3L2, AGTPBP1, ASB6, KLC2, ZNF726, ZIK1, PRNP, SLC25A25, CAMSAP1, VWA8, RAB40B, ADPRHL1, PRR15L, PCBP3, HEMK2, LINGO1, TMEM200C, SLC9A6, CCDC47, MYZAP, SYT12, DGCR2, SLC2A3, ZNF714, CWF19L1, LIN52, NOLC1, NEDD4L, SLIT1, HDHD2, NRSN2, DSN1, ZNF706, SOCS7, SYT5, LAPTM4B, TSPAN19, EIF3A, PPP1R3E, SRC, KIAA0513, SCO1, FGD1, MYADML2, CELF5, CSNK1G2, SREBF2, GALR3, CASK, PLPPR3, ADGRA1, PPP5C, EFNA2, ZMYM3, PIWIL4, PFAS, ZNF410, BMS1, CAMKK1, MEAK7, SEC61A2, MIS18A, RTN4RL1, ARG2, PRC1, ZG16B, LMO1, CTSA, AKAIN1, UBE2I, KCNH3, CA13, MICU3, TUBA1B, CMTM1, OAT, TUSC1, KIF3B, TRIB3, ZNG1F, OPCML, ANKRD54, SHC2, CLSTN3, CATSPERZ, NUTM2E, GBA2, PBX3, SBNO1, PANK2, MAP2K4, ZNF66, UBOX5, PPFIA2, KSR2, YEATS4, ZNF597, THAP10, CCDC120, ATCAY, DESI1, MEIS2, UBL4A, IFITM10, NTN4, CITED1, GNG7, EPB41L4B, BRI3BP, SLC7A6, ALDH1A2, GOT1, ALDH1B1, PANX1, SCN2B, DYM, RABL6, MTDH, SPATA2L, G6PC3, USP31, RAB22A, CBARP, TRMT61A, SLC35G6, OTUB1, SHOC2, AASDHPPT, TIAM1, CTXN2, YBX2, RABGAP1, MFSD11, POLR1G, IDH3A, HRH3, PDE2A, DGKE, MNT, NTRK3, CACNA1C, ARMH3, NIPA2, MOAP1, GPR85, PLK5, MICU1, POLR2A, PTCD1, ASIC1, NUDT11, MANSC1, REX1BD, DIAPH2, RPRML, IGHMBP2, WDR44, INTS5, B3GAT1, CBLN2, STK35, TXNDC11, ANKRD2, KCNA5, NTHL1, LINGO3, FBXW2, TRIM3, APMAP, SBF1, WSCD2, SLC24A3, AKR1C1, FAM86B2, AP3D1, KIFBP, GALK2, CDH22, RCOR2, PPP1R13B, CES5A, SQLE, ZNF329, CRTC1, TOMM5, RIC8B, CLMP, KATNAL1, ZSWIM4, RIMS2, ZNF682, ZNF365, UPF2, CUX2, FANCF, RAB2B, BBS4, BSPRY, CHORDC1, GNE, ARHGEF7, MAN1B1, SLC4A8, SCYL1, ZP1, ZNF626, ZNF653, CA4, KCNH2, C11orf58, HLCS, MAPRE2, RTTN, TOP1, MTFMT, ST8SIA2, SRSF6, GSG1L, XKR7, EIF5, DISP2, KLHL42, MAGEE1, ZNF222, PRKACA, ANXA11, BICD1, FTSJ1, ERCC2, AP3B2, ATRN, OTOGL, LZTS3, FBXO3, OCEL1, SMARCA4, OR13J1, FADS6, NLK, HAS1, C11orf68, GLT1D1, RPP25, CCDC92, MROH1, RHOT1, RHOF, LRRC61, DPP6, UBFD1, PTPA, MACROD2, UBE2L5, TMEM38A, CHTF8, MARCHF9, TMEM106C, ASPHD2, CSNK2A2, USP11, HYOU1, KRT81, GABRQ, CCAR2, PLD3, RITA1, SHROOM2, ELP3, TMOD2, TIMM50, ZNF569, KCNMA1, LASP1, LY6K, TCF25, SEZ6L2, MPPED2, WDR37, KLHL10, SKIDA1, SUDS3, RAB40C, FXYD6, EXOSC1, CA9, COQ6, ZNF229, CNNM1, ENTREP2, FLRT2, PABPC1L2A, SC5D, PPP1R1A, HUNK, DLGAP4, MIEF1, RUNX1T1, CKMT1A, UBE2G1, TXNDC16, NOP56, KDM2B, P3H3, CBLN1, SLX9, ADAMTS8, PARPBP, RHOBTB2, CAMK2G, NPIPA7, TVP23B, PRMT1, STK32C, LRRC56, RNF208, USP25, GSTO2, THOP1, CACNB3, DLEU7, BTBD1, GPR176
Column: elife-70779-fig8-data2.xlsx-Raw_enrichment_results-Unnamed_134
Caption: of the adjusted p-value of each term. See also Figure 8—source data 1 and **Figure 8—source data 2**  Enrichment results of the genes in the consensus module (colored ‘turquoise’)

Genes (385): CBLN2, POLR3A, SACK1G, OPA3, AJM1, MMS19, KCNMB4, PTPRA, CNIH2, OTUB2, MNT, HECTD4, PNMA3, MAPK6, MTCL1, CA7, NNAT, FLYWCH1, MSL1, ZNF582, TDRD9, ZNF671, CPT1C, OPCML, CHP2, CYP3A5, ZNF503, BABAM1, DUT, PTCHD1, LRP12, SFTPD, PRPH, ARFIP2, RNF157, AZIN1, THOP1, FAM161B, UBASH3B, VPS33B, LAPTM4B, PCNT, TRIB3, TRIM66, SLC12A5, EIF1AD, KL, CLTCL1, RWDD2B, NEURL4, PLAA, MCMDC2, MISP, PGRMC1, CFAP61, HUNK, ALPK3, TMEM25, ATP2A3, MED21, EGR2, EIF2S1, C19orf12, GLYR1, TPCN2, GNG7, EFNA2, ITPKA, HSPH1, NOTUM, GRK5, IQSEC3, WWP1, ZDHHC2, LINGO3, SUDS3, NR4A1, KIF3B, ZNF681, APC2, DET1, PIP5K1C, FRMPD1, RNF24, DNM1L, ZNF618, MAGEH1, ELOVL3, ADAMTS5, NONO, KREMEN1, PCBP3, RELCH, VAPB, MAGED4B, EBP, NETO1, SLC25A42, DAPK1, MED16, NMRK2, SYNDIG1L, CHRM5, MC1R, GNAO1, SMARCD1, DENND1A, ADGRL1, SLC16A8, DYRK1A, CHUK, KRT8, CABLES2, CCDC32, PORCN, SESN3, SLC27A2, SLC6A15, TMC2, LRRC28, EIF3L, ADPRM, SCN3B, AACS, DOK5, PGS1, TBCD, SENP3, KANSL2, LBHD1, TTLL12, ZNF335, KPNB1, ICAM5, ZC2HC1A, RAB14, MARK4, ARHGEF17, BIN3, GNPNAT1, SCARB1, ELFN2, ADRA2A, ZNF556, TMEM62, TM6SF1, COMMD3, TULP2, RLIM, IFNAR1, AKAP11, CYP27B1, TP53RK, HROB, GALC, SULT1A2, ADPRHL1, TRMT9B, RET, PEG3, NFE2L1, NDEL1, TACR2, PNOC, INO80C, VAMP1, PLPPR2, DNAJA4, PRPF40B, SREBF2, LASP1, KPNA3, INTS6, ZC3H7A, AMFR, GRINA, FANCA, GRIN1, FKBP11, CLCN4, NALCN, DGKH, AKAP1, HIF1AN, PKD1, CDHR1, GRK2, BAIAP3, DDA1, FLRT1, SCN4B, TLNRD1, HPS6, IFT38, L3MBTL1, WDR24, RDH13, KCTD13, PDCD7, NLK, BRSK1, SLC22A17, FLRT3, ERICH5, GNE, RABGGTA, LYNX1, FOXP2, GOT1, G6PD, ARIH1, DDX55, TLK2, POLE, PTGES2, MSL3, TOX4, TUBGCP5, DNMT3B, DCUN1D2, PABPC1L2B, KLF16, MORN4, DNAJC24, ZNF430, ITFG1, ALKBH8, SCN4A, RNF152, SRRM4, PPP1R37, DOC2A, IGFBPL1, TMEM8B, CSNK2A1, HTR5A, AREL1, ZNF835, LIN7A, CYSRT1, HDAC5, SUGP2, TOR1A, TMEM250, ANKEF1, SARM1, SPNS2, TOMM40, TNFRSF13C, GEMIN4, ASB6, SBK1, PCDH19, ACTN1, C11orf68, ZNF426, PALM3, CHMP7, GPR83, CDC123, ATG9B, USP10, HCN2, FGF13, NDN, PYGB, EPOP, DYM, AMDHD1, CAPRIN1, AKR1C2, GPR176, FOXJ2, POLR3B, CTSD, SCAMP5, OLFM1, PPP1R13B, PWWP2B, AP2A1, POLR2A, TMEM132D, SCX, PDZD4, FRAT2, NCR3LG1, PTPRT, ECSIT, HOMER2, CACNA1I, ZNF365, KITLG, NEXMIF, ADNP2, CDS2, VPS26B, LIPC, KCTD2, CIBAR1, DDRGK1, MCU, RALGPS1, PNMA8C, ASXL3, VPS11, ELAC2, KNSTRN, ZNF570, ADISSP, MYG1, PRPF19, TMTC1, GNB3, B4GALT5, SORCS3, RORA, ALG1, BORCS5, GLTPD2, DUOX2, POLR1E, PLEKHD1, KNDC1, IDH3A, OTUB1, HAPSTR1, ZNF845, TTLL1, BCL7A, TM9SF4, P2RX5, SYN1, LMNTD2, ACLY, HCN4, SART3, NKX1-2, SOX1, WDR45, R3HDM2, DGKZ, PFKP, BICDL1, RNF41, ZNF132, PTHLH, URB1, TIGD7, UTP4, KCNA4, GINS3, ATRX, GSE1, EPB41L3, SPTBN4, CAMK2G, FKBP4, ZFP90, WASHC5, MAPK8IP2, ESRRA, TRMT61A, ZNF714, EID2B, NT5DC3, VSTM5, GNAS, NYNRIN, BBS4, FASTKD5, NPIPA9, MYO5B, POLR1G, RAD51AP1, PRDM4, FBXO22, AZU1, RHOF, PTPN3, BLCAP, DBNDD1, PUS1, ZNF66, RHBDL3, PLBD2
Column: elife-70779-fig8-data2.xlsx-Raw_enrichment_results-Unnamed_135
Caption: of the adjusted p-value of each term. See also Figure 8—source data 1 and **Figure 8—source data 2**  Enrichment results of the genes in the consensus module (colored ‘turquoise’)

Genes (393): AP4M1, PPFIA2, PDHX, HCCS, KREMEN2, MINK1, KCNB1, MATK, MYH10, PGBD4, KRABD4, TMEM132B, DCAF10, ZNF667, INPP5F, GID8, TUBB4B, CSNK2A1, KCNJ11, BOLA2, ZNF324B, RPUSD2, NRBF2, RBBP9, AARS1, YARS2, SYP, CCDC177, EPX, NRGN, NOVA1, PTPRR, SCRT1, NLGN2, EN2, B3GLCT, MBD2, BMP4, STXBP1, PANX1, EXOC3L2, ACYP1, RAB6A, KCNC3, STMN2, VSTM2L, ENTPD4, KITLG, CSNK1G2, R3HDM4, DLEU7, CCNDBP1, TMEM229B, METTL1, TBC1D25, PMEPA1, RANGAP1, TMEM186, RNF208, CDH22, B9D1, ECPAS, PCNT, ANKRD13D, POLR1E, PRPS2, FBXO22, CES3, PPP4R4, LTK, TMUB2, DPAGT1, UNC119, PIP4K2B, GPR173, SIM2, CHIC1, ZCCHC2, NUMBL, PIN1, LTBP2, RASL10A, TDRD12, INPP5A, GATC, CHUK, CST6, MYPOP, DNAAF9, CALCOCO1, MYBBP1A, FLRT1, FZD3, UBE2G1, GGA3, AMFR, IL17RA, GABARAPL1, DDX10, RAP1GAP2, SLC37A4, C2CD4C, CHAMP1, FXR2, PDP1, SNURF, LZTS3, SEC16A, NTN4, EIF5AL1, FAM241B, TUBGCP2, ARCN1, ANO1, PIM2, PHOSPHO1, SPRING1, ELAVL3, ATP7B, PRKCB, RBM23, SNAP25, TNFRSF13C, FBXW5, PNMA6A, FBXL16, AKAP11, LRRN4CL, CYB561, UBOX5, PHLDA2, NANP, RPS6KA4, SRRM4, MAGEL2, TTI1, UNKL, C20orf203, BORCS8, PABPC1L2A, DISP2, BBS4, NOP9, AP2A1, ECD, BCL7A, ERICH5, ADGRL1, ZNF556, SHANK3, TIMM10B, SENP3, DAB2IP, DOK6, TMSB15A, ZNF503, PITRM1, PSMC4, IL11, HCN4, SP6, GDAP1L1, RALBP1, NRIP3, B4GAT1, TLN2, ITFG2, SULF2, L1CAM, COQ6, SEPTIN5, RIMBP2, NEXMIF, TM6SF1, GNAS, PEAK1, GNG7, C16orf95, KRT86, BAIAP2L2, TEKT5, MROH1, BEAN1, OSGIN2, RIC8B, SPIN3, MESP2, MAGEE1, PEG3, PNMA8B, GABPB1, FBXO10, QTGAL, CAMK1D, SLC66A2, SLC39A6, EFNB3, NLRC3, ZNG1E, RIMS4, ELK1, UNC13A, AP1G2, PGK1, ADRA1D, CLPTM1, POLR2E, CHRM4, TRMT6, LYSMD4, P3H3, FAM90A1, FKBP11, PSMD11, F7, BMAL2, BCL2L10, PGAM5, DCUN1D2, ERC1, ELK3, CAMSAP1, DUS1L, NOP56, CHM, EDN3, KCNJ6, ZGLP1, DENND5B, LRIT2, MAPRE2, EGR2, EIF3C, USP20, QPCTL, CREBL2, DEF8, COPS2, HS3ST3B1, AKAP8, CWF19L1, PTF1A, NPTN, ATP6V1C1, DHDH, KIF12, PRKCG, MCAT, KCNMA1, DTX1, BRI3BP, APC2, NECAB3, ZFPM2, KLF16, NETO1, SAMM50, MCF2, IKBKG, CASKIN1, BAHD1, ZNF385C, ZNF493, KRT18, PLPPR3, WSCD2, UPF3B, MEX3B, RCN1, THYN1, LHX6, CCIN, ZNF540, WIPF2, ARHGEF25, MET, GSPT1, LHX2, ABRAXAS2, CDH3, FAIM2, KCNA1, GSE1, ST8SIA2, ENO2, TLCD3B, DENR, PPP6R1, CCT8, CCDC91, ERCC2, MAP2K4, ZNF304, DNM1, BAG5, BCAS4, ZNF430, ASPG, ZBTB7A, GALNT16, CDC25B, ZNF441, POP1, DDA1, MYO5B, RGS9, CRABP1, CEP126, CIT, ARF3, SPATS2, SRXN1, RASSF7, JHY, TTC8, LY6E, PPRC1, DNAJA4, NTRK3, TANC2, NUDT21, PIWIL4, MORN4, PTPRM, GNE, DNMT3B, NAPB, PLXDC1, PI4K2A, VSTM2B, VPS37A, PRPSAP1, PDXP, KNDC1, MIS18A, ZNF57, NUDT4, ZNF174, DET1, ANKRD52, HROB, TMEM132A, CSRNP2, CDK20, GBF1, ZSCAN1, XPNPEP1, SYNJ1, HSP90B1, CNTNAP3, CALML3, EGR3, TRIB1, NAGPA, SPIRE2, GALR1, TOR1A, TDRD9, ARMC6, STIP1, NBEA, HACD3, TLE5, SLC30A4, FGF14, METTL22, XKR9, DCLRE1A, CCDC92, DLC1, SCN2B, SLC43A2, CORO1C, CDHR1, DNAJA1, GALNT9, ZNF630, PDZD7, RASGEF1A, PHKB, POLRMT, SEPTIN3, DOC2B, BUB1B, KCNH2, TIMP2, TPM1, TMEM97, EIF1AD, RRP12, ENOX1, CDK5, TMEM74B
Column: elife-70779-fig8-data2.xlsx-Raw_enrichment_results-Unnamed_136
Caption: of the adjusted p-value of each term. See also Figure 8—source data 1 and **Figure 8—source data 2**  Enrichment results of the genes in the consensus module (colored ‘turquoise’)

Genes (384): RNF113A, CDC6, DKC1, ARHGAP44, ASPDH, CCSER2, CES4A, HAPLN4, FBXO31, TSPAN19, CHRNA3, ZNF324, MAPK3, TCF25, RIMBP2, RHOBTB2, ZNF658, SLC39A4, ISM1, WDR7, TMUB2, VAPB, RAB12, LHB, POLR1E, TTLL12, ZNF653, FZR1, KCNAB3, CDH7, TMEM74B, POLR3A, PLK5, NTN4, RHEBL1, PKNOX2, PLEKHD1, AGAP3, RBP5, SNCG, ATG9B, MAP1LC3A, CDKN1B, PDZD7, RSPO2, GRIN2A, IPO7, SPNS2, HEY1, AMN1, HCN4, PDE4A, GOLGA2, PKNOX1, SHANK2, SLC27A2, GAS7, ATP23, PTGR3, FGF22, ARK2N, KCNMA1, SLC16A2, USP20, UNC119B, FXR2, UNC13A, PEAK1, CWF19L1, LHX6, CACNG4, NRXN2, PGK1, TMEM179, TMTC1, GPRASP1, COL13A1, MSC, PANK2, ADGRA1, RRP7A, PKP2, AQP3, FRY, NSMF, ADNP, MARK4, ZNF239, WDR13, ZXDB, PARVB, ALG1, ZSCAN18, ZKSCAN2, CMTM4, FAAP24, TTC5, PPME1, NECAB3, AREL1, ATRX, UBE2O, NFE2L1, GEMIN7, NPAS4, ZNF215, SHC2, POP1, SLITRK4, LPIN2, HSPA5, MRTFB, POU6F1, TANGO2, EXTL3, RBM18, CREB3L3, KLHL42, DDRGK1, TMEM186, LONP2, CALY, SPIN1, ASIC2, MMP17, MESP1, CA12, TMEM250, PSD, POLE, ATOH7, CDKN3, MAP3K10, YWHAB, WIZ, FAABTP, ZNF714, TRMT2B, SLC37A4, CLTRN, NUDT10, TDRD9, C2CD2L, LY6H, GCHFR, ZFP28, IFNAR1, CACNG8, DMXL2, DCUN1D2, ATRN, CLDN6, GABRB3, B3GNT4, NOLC1, MCTS2, NUDT4, SLC9A7, DNAJA4, MAPK8IP3, ATG13, UBE2S, ACE, SLC47A1, SFTPA2, MMS19, ALG11, TBC1D25, KCNB1, CAPZA2, DISP2, PPP1CA, NEFM, MMP21, TSPYL2, GDE1, GNE, TACC2, TMEM121B, DNAJC25, GPR83, CAMTA2, SMNDC1, CHAMP1, TSPOAP1, ATCAY, DNAJC9, TUBGCP2, AVPI1, LASP1, AKR1E2, KCNK4, WNT10B, ASIC1, DMWD, GAL3ST3, THNSL1, ELK3, WSCD2, ZNF77, ABCC8, KCNJ4, CALM3, NDN, VAC14, CDIN1, CD276, TAF6, SFXN3, CARS1, POLR2A, LIN52, BIRC2, SART3, POLR1G, ALDH1B1, MBD1, ALDOC, SLC25A32, MIP, BICDL1, DET1, SCX, ZNF106, EFL1, PLCXD1, TOMM5, GNB5, DCLK1, MAP1A, SLX4, PTPRA, BCAS4, KCNH4, ANKLE2, TRAPPC2, CDK17, AKAP8, ACTR5, KRT8, EFNB3, HERC1, CCDC183, HAS3, CIPC, GNB3, VAPA, CST6, TIAM1, DUT, KCNC3, PNMA8C, ZNF69, FASTKD5, APOOL, C8orf48, ZNF628, RBFA, C11orf87, KCNN1, TVP23A, VMA12, EGLN2, FBXL20, NIPAL2, TPX2, AZU1, ATRNL1, GPR19, LIAT1, ZNF208, SESN3, SYNDIG1L, CCDC62, GDI1, CSNK1G2, BTBD2, TTPAL, RILP, WNT5B, ACAD8, TDP1, TCP11L1, AACS, SHFL, ERICH6B, CYRIB, PNCK, GABARAPL1, MPZL3, ASB7, CCDC3, ZNF134, PDE1B, TLE5, SPOP, MAN1B1, COCH, RUNDC3A, SLC8A3, NRBF2, TEF, P2RX5, ACTN1, SULT1A4, SHH, TLE6, SERP2, TMX4, C14orf132, NPTN, CHIC1, TFE3, PORCN, MOCOS, TEX30, GRB2, RNASEH2B, DDX54, FAM174B, BOLA2, MAP2K1, PGP, MTMR7, KCNH3, FJX1, CBX8, NEFH, VN1R1, IL17RA, FBXO10, CX3CL1, SH2D3C, BRI3BP, BSCL2, HLCS, ANKRD16, NCAN, CLMP, GPR107, CSNK1D, CALB1, C19orf12, RHNO1, ASPG, VWCE, CYB561, CYSRT1, LSM14B, ZNF91, TTC19, ATP2A2, OGFOD1, PTGIS, SLC7A8, EIF2S3B, RAD51, GDPGP1, KCNG2, RNFT2, NAPB, PRNP, SNPH, COL27A1, GATD1, EDN3, VAMP1, TMEM184B, CARMIL3, C17orf107, TTI1, SCRT2, URB1, STXBP6, GCAT, CBARP, POLR2E, SLC32A1, GLT8D2, CRABP1, ZNF592, CHRNA4, UBE2I, NDUFAF6
Column: elife-70779-fig8-data2.xlsx-Raw_enrichment_results-Unnamed_137
Caption: of the adjusted p-value of each term. See also Figure 8—source data 1 and **Figure 8—source data 2**  Enrichment results of the genes in the consensus module (colored ‘turquoise’)

Genes (386): ZNF154, EXOSC3, BCAS4, NUDT11, LSM14B, ZNF628, PCDH8, PDGFD, GPATCH1, PBX3, ULK1, SLC16A7, KCNS2, NEXMIF, CLEC16A, SNPH, CLSTN3, RRP1B, SLC35A2, ASPDH, CORO1C, STAU2, RALBP1, RRAD, GRAMD1B, GRIN1, TTC9B, RIT2, AP1M1, CSTF3, WASHC2C, CHRNA5, MESP2, RITA1, INSYN1, ZNF91, GSKIP, RHOV, TSPAN9, PRC1, CDS2, ATRN, TMEM132C, TVP23A, SFXN3, RABGAP1, TMEM62, HDHD2, KITLG, AFF2, RASGRP2, B4GALT5, ENTPD6, ZWILCH, DNAJA4, TMEM179, TRUB2, GLRA2, GABRG3, PTGIS, TTC5, KL, HDX, MTMR4, LYSMD2, ECSIT, HUNK, GABPB1, ZNF689, JPH3, KNDC1, PITPNM2, WNT8B, ZNF610, GPRASP2, SHROOM2, PPP1R3E, POLR2C, LRRC10B, CDKN1B, ST7, AJM1, FZR1, EBP, ADAM12, NOL6, ALOX12B, RTL6, GPN3, LMBR1, ZC4H2, CHMP7, PNMA8A, FOXK2, ASPG, RIMS4, KAZALD1, RPA1, AACS, PGK1, SGCZ, VPS33A, PTHLH, INTS6, RAB3A, ABCF2, SHC2, CKAP5, GNRH2, PLCB1, SERGEF, HAP1, MEIS2, SS18L1, INSM2, KCNQ2, PRH1, WDR24, TUB, CBLN2, MAP1S, TPX2, PSMD3, TRHDE, ARHGAP44, GAL3ST3, SLC4A8, MAZ, TBC1D16, KNSTRN, ALPK3, TIMM8A, PITPNM1, CALB2, TASP1, SNRPN, CENPV, TMEM63C, RNPS1, GNA11, CDK17, EFNB2, GALR1, CEP170B, AMDHD1, RAB35, GALNT16, KIFC2, CNTNAP3, SLC16A8, GAS6, ZCCHC3, TLE6, CCDC188, RBM18, PGAM5, ESYT1, FBXO10, OPTN, TRAP1, ZNF470, GLS2, MED6, ST8SIA3, STT3A, LETMD1, TMEM25, PSMC1, BCO2, SPRN, ASAP1, CATSPERZ, SKA1, EIF4G2, FDX2, TCP10L, RASGRF1, GFRA1, FAM234B, EFNB3, SLC35F4, CYGB, PDZD4, GGT7, MYO5A, ZNF584, PELI3, HYOU1, CALML3, AP1S2, DNMT3B, SLC25A15, ZNF493, DUSP5, AKAP10, ZFP3, DDN, RGS9, EPS15L1, RBFA, PPP1R16B, ELAC2, MMP24OS, BICDL2, REXO5, USP11, ARL2BP, ZFYVE27, TMEM74, NF2, FBXL14, PPP1R37, CDK5, ANKS1B, KIF21A, PLPPR3, CBARP, PDGFRL, DESI1, ERCC2, EFNA2, PYCR3, FBXL15, FAM222B, MYBBP1A, SIPA1L3, PACSIN2, UBL4A, CALY, ERICH6B, IMPA1, POLR1E, EPN1, KDM8, GALK2, DBNDD1, NIP7, FGD1, KLHL33, TPD52, MBOAT7, CHRNA3, NEFL, ELOVL3, TRAPPC14, FAM171A2, CAPRIN2, B3GALT5, NECAB1, ZNG1C, LTBP2, CEP126, STIM1, KLLN, LRRC36, ACOT8, TOMM5, PRNP, QPCTL, SARM1, NOMO1, CD276, ANKRD2, ZNG1F, ACTR5, ZNF48, GEMIN4, ZIK1, FAM117A, RBFOX1, MEIOB, PIP5K1C, HS3ST4, ATP6V1G1, KLF16, SFTPD, SYP, ACE, PTDSS1, ADISSP, PLXDC1, ZNF675, ATP6V0A1, PCSK1N, CPEB1, SCARB1, PMM2, GPR158, KCNG1, RNF121, DNAJC28, PGM2L1, CHD3, SF3B2, ATOH7, URB1, RIMS2, SIRPA, TLE5, DNAL4, SCRT1, TUBB4B, SPPL3, SESN3, ATXN7L3, USP5, GNG3, DUOX2, AREL1, FAM110A, SUCLA2, B9D2, CSNK1G1, SHD, LRRC4C, PIANP, PRPF40B, LRRC20, YIPF2, TMEM132E, ADNP, EPB41L3, TSHZ3, DACT3, KCNC1, PITPNM3, SFTPA2, ESRRB, SLC25A16, MPHOSPH8, NIPAL2, C1GALT1C1, DHPS, B4GALNT1, ARSG, TM6SF2, SNCG, SLC8A3, HINFP, SEC16A, ASB7, UNKL, CPNE6, BRCC3, NCS1, FBXW8, ST6GALNAC6, LZTS3, CAMKK1, GNG10, TUBA1B, UBE2Z, PEX26, AP2A2, PBX4, GCHFR, MC1R, C19orf73, SART3, NOVA1, MRPS16, ANKRD24, BORCS5, POLRMT, EVPL, BICD1, AP3D1, DUSP4, SENP3, GPR107, CKS2, CBLN1, FBH1, GLB1L3, ZMYND19, JOSD1, KRT18, TXNRD1, ZNF711, POLR3A, CHMP1B, PPP5C, SAMM50, PLEKHA1, MED16, ADNP2
Column: elife-70779-fig8-data2.xlsx-Raw_enrichment_results-Unnamed_138
Caption: of the adjusted p-value of each term. See also Figure 8—source data 1 and **Figure 8—source data 2**  Enrichment results of the genes in the consensus module (colored ‘turquoise’)

Genes (385): MMP24, FSD1, PLK5, SYN1, CLEC16A, ZNF574, SACK1D, TNFRSF13C, HSPA14, DACT3, SBNO1, ACY3, CACNA1F, ANKRD16, PPP1R16B, ZNF711, KIAA1549L, INSL3, CDHR1, RAB39B, NGB, VAPA, AHNAK2, XIAP, PFAS, ZFAND1, DDX21, HRH3, ZSCAN5B, WFDC2, PUS1, GLT1D1, UNC45A, SLC25A16, DOK4, PRPH, NUP50, SMIM17, ZNF208, TSPYL5, SGSH, VPS18, CDC25B, TTC9C, ZNF623, RNF208, MBD2, HSD11B2, MFSD11, ELL, DOC2B, CHRNA3, BCAS4, STRN4, PYGB, SPDYE3, TERF2, FNDC3A, GNG7, PDXDC1, GABRB3, NRSN2, CBX6, ESRRA, TMEM132C, LPL, PIP5KL1, MAGEE1, PNPLA7, DTWD1, POLR1G, LZTS3, CHM, PRDM15, RHEBL1, KCND1, AMFR, CACNG5, ZNF14, SNN, KAT7, PLD3, SKOR1, DPCD, TTLL1, AGAP3, SYNJ1, DPP3, ADNP2, PPM1E, ABCG4, ADCY9, DCAF10, C12orf43, CX3CL1, CSTPP1, C10orf95, DIPK1B, CREBL2, NALF1, TUSC3, CRABP1, PTMS, MAP4K2, TUBA8, EXOSC3, RC3H2, FBXW5, ALOXE3, ALOX12B, VPS11, TTC5, KCNG2, ATP2A2, EFNB3, PPP3CB, ZNF74, SUCLA2, NTHL1, MAPK6, NETO1, CYP46A1, ZNG1F, GLTPD2, FAM216A, RAB40B, IRF2BPL, INSYN2A, ARNT2, RRM1, HS3ST3B1, AFG2B, POLD3, SEH1L, CACNA1B, REPS2, NCS1, ANKRD52, NUP88, ELK3, HAPSTR1, FAIM2, CDIPT, KIF20B, KAZALD1, GALR2, PRRT2, ZSWIM3, DDRGK1, EEF1A2, MAP1LC3A, AGAP4, C12orf75, KCNJ4, VPS33B, HSPA12A, CATSPERG, RNF41, PANK1, TEDC2, RDH13, XKR7, CSRNP2, RALGPS1, DYM, CLCN4, URB1, TAFA2, SHD, EFR3A, PPFIA3, PIP4P2, CCNDBP1, TTC12, GNA11, SERGEF, GPRASP3, PRSS3, PIP5K1B, PNMA8A, SFRP5, KCNG1, AZU1, ENTREP2, SCN3B, HYLS1, GPI, COCH, CRK, SKA3, KLHL10, PI4K2A, LRRK2, KLHDC4, HMCN2, DMXL2, CELF5, KCNH6, SLC35E1, NTN4, STRBP, COASY, RBM20, FBXO10, UBE3C, MSL1, UBE3B, ENTPD4, MARCHF9, DGKH, FOXH1, GALNT18, PLCB4, USP22, ATP7B, PALM, OLFM4, PRR4, CFAP119, NHSL2, ADNP, PKP2, IGLON5, SPRYD3, STOML1, CARM1, LRP12, L1CAM, BAHD1, SIRT4, CSNK1G2, ACVR1B, GSS, ALOX15, AP3B2, GRIA4, ACYP1, ARMH4, PIF1, LDHC, TBC1D25, ADISSP, SYAP1, MEIOC, ARPP19, MUC6, ZNF830, ZNF93, GLA, CACNB1, RSPO4, NTRK3, NXPH3, ESRRB, PHLPP2, C2CD4C, HSD17B12, GSG1, GLB1L2, RIC3, ENO2, CELF2, MFSD12, GPR68, ZBTB45, FLOT2, SPTLC1, SLC22A17, TM2D3, ANXA11, PDE2A, KCNS2, FGF22, DENR, BRMS1L, EEF2K, CEP170B, PIP4P1, TMEM268, KDM8, SIRPA, SLC2A14, FBXW9, RTN4RL1, USP7, MPP1, IMPA1, DCAF11, SSTR2, SV2B, SPOCK2, CABP7, RASGRF1, TMPRSS9, CCDC144A, AACS, GSR, ANKLE2, PRMT8, SLC27A4, CTU2, CHPF2, UGCG, ZNF675, IDS, SETBP1, GAD2, CYP2E1, EFNA2, ZNF689, SLC39A9, CBX7, TUBGCP2, PNMA2, CCDC106, BIRC2, TUBB3, SPRN, INSYN1, SLC23A2, B3GAT1, GART, TMX4, COX10, PDXK, TLE5, EPS15L1, BLTP3B, CACNA1C, PDYN, SLC39A4, TRO, RTL6, YWHAZ, KSR2, TTC9, FAM234B, ZNF814, TIGD7, NKPD1, RPS6KA6, SYT7, GBF1, GSG1L, SEMA4G, RUNDC3A, SS18L1, FBXO3, PACS1, TMEM200C, MAPK8IP3, FBXL16, MATK, MAGED4B, LSM8, DMWD, UNC119B, DHPS, R3HDM4, TIMM29, FAM24B, DENND5B, ATP2A3, TMEM179, ATP9A, PTGES3, NEDD4L, ZNF551, CCDC91, MACROD2, SLC35A2, MED31, UBE2W, ARCN1, PLBD2, NUDCD1, OSBPL8, ZNF681, SPRED1, LENG9, EIF5AL1, SLC9A5, PGK1, SOHLH2, SUPT16H
Column: elife-70779-fig8-data2.xlsx-Raw_enrichment_results-Unnamed_139
Caption: of the adjusted p-value of each term. See also Figure 8—source data 1 and **Figure 8—source data 2**  Enrichment results of the genes in the consensus module (colored ‘turquoise’)

Genes (373): GALNT9, CDT1, ITGA3, CBARP, CD82, NOB1, CIPC, MPND, PANK2, SLC66A2, STRN3, PARP2, BRSK1, GNG13, ZNG1E, SLC30A4, AHNAK2, TG, APOOL, SLC5A3, MMP24, MED16, KATNB1, TMEM35A, HOMER2, SYNGR1, MTFMT, ATP23, TUBG2, ZNF667, CCND2, LYSMD2, MANSC1, JAG2, ZNF821, DOP1B, YPEL2, HDX, PCSK2, TOP1, SLC68A1, DNAAF9, MAN1B1, GNB5, RASGRF1, TM9SF4, SHC2, ZNF707, PPP5C, VAMP2, ANKRD7, TPX2, UPF2, CDKN1B, HCCS, RBP5, TK1, RBBP7, GID8, TMED8, GLCE, SIAE, NUP50, FBH1, TMEM70, MEIOB, CEP170B, SV2B, ADNP, CASKIN1, DRD2, IFT38, HRK, LRRC36, ACLY, SLC37A1, RDH13, MAPK3, MED26, MICU3, ESRRB, ABCG4, ZNF706, ZCCHC3, CDHR1, SPATS2, PDGFD, NRIP2, CCDC92, STMN3, GRIPAP1, WIPF2, CHRDL2, TTC19, TRIB3, DBNDD1, ST8SIA3, PRIM1, COG1, FZR1, PIP5K1C, KIF20B, JOSD1, MPPED1, BMERB1, PLD6, PRMT1, CYP2E1, MYZAP, MYO5B, MTDH, IGFBP6, DNAJB6, GGT7, TSLIG3B, MAST3, RAB2B, C2CD4C, ESCO1, ATRN, ALDOC, PPP2R5B, NOP56, NUAK1, OTUD5, SPAG4, SCARF2, GPR162, ANKRD26, UBE2G1, TOLLIP, NMT2, SLC43A2, ZNF286A, SEZ6L2, EFTUD2, CCDC157, CALM3, CDH7, ZMYND11, MAGED1, TBC1D24, ARHGDIG, MAP3K9, SPPL3, GSK3A, ATP6V1B2, AMN1, CDK17, H4C16, HES7, APC2, CORO7, ALDH1B1, SMIM45, AIRE, CAPRIN1, FBXW9, GNG7, MSANTD4, TAOK3, GLT1D1, RNF157, PDZD7, LIAT1, KIF21A, PTPRT, KIFC2, PPM1H, DDX6, ZNF682, RUNX1T1, ISLR2, SCN8A, ANKRD52, SLC26A11, ZSCAN29, GNA11, MINAR1, USP47, MINK1, ANAPC7, ASS1, SLC27A2, NSMCE3, TAMALIN, CHGA, NHS, PITPNM2, PAK5, TTLL12, CYP1A1, EBF3, SEZ6, USP51, ZSCAN18, CDS2, FXYD7, SEC23A, ARK2N, QTGAL, ELK1, ANXA11, SYNJ1, ARMCX3, CCNA1, SGSM2, CTCF, NUDT21, CACNG4, DDX21, TMED3, RNF26, IARS1, RABGAP1, B3GAT1, HAPSTR1, RAD23A, KLC2, PABIR1, ZNF653, PTGR3, GNB1L, PTPRM, MPHOSPH8, DACT1, CEMIP, SBK1, NYAP1, KLF16, DPYSL2, NOS2, FBXO3, DEGS2, DET1, CAMK2G, LRIT2, THOP1, ZNF91, NAPG, VPS33B, ST8SIA2, GOLGA7B, ACTR6, ATRX, TXNDC11, CDADC1, HMCN2, KIFBP, FBXL19, PPTC7, SUSD1, BLOC1S3, GLE1, ALG12, DDX25, MICU1, TMEM223, PSD, PRRG3, FHIP1B, DAGLA, ACP2, PDZD8, IQSEC3, RANGRF, LCN15, ATP9A, GPR173, SLC25A25, DENND1A, RAD51, GDI1, PSTK, ZDHHC24, FGF8, LTBP4, IRF2BPL, DCAF12L2, CYP24A1, SLC10A5, YIPF2, SYCE1, ELK3, CHP1, BTBD2, NEFM, TUBA1B, C17orf100, RPS6KA4, STAC2, GIT2, LIG3, ZNF219, REX1BD, CAPN12, SACK1D, CHAC1, SPTY2D1, PCDH20, RPAIN, UBE2R2, SYBU, ABCF2, SYT1, ZFPM2, TMEM74B, RTL5, PPP1R16A, CYSRT1, DNAJC28, LIG4, PRICKLE1, HTR7, IGHMBP2, ASTN2, PALM, AKAP11, CTSA, SLC2A3, CS, FOSB, MISP, ALG11, CAPRIN2, TOMM5, ZNF835, FGF9, ZNF610, RACGAP1, ZNF726, GRIN2A, ARHGEF17, CALY, FKRP, GABRA5, BBIP1, FNDC3A, ZNF154, AVPI1, SMARCD3, SNN, ZNF181, UQCC1, TMEM132C, IPO4, UBXN8, SYT15, ADAM11, SNX16, ATCAY, LMO1, PLEKHD1, ZSCAN5B, UNC119B, ZNF681, GARNL3, ZMYND19, RNF34, CDR2, FAM117A, PDCD7, CACNG5, DCAF10, BEX1, SPRY3, YWHAZ, GSG1, DIAPH2, RIMBP2, CELF5, UBXN6, CIAPIN1
Column: elife-70779-fig8-data2.xlsx-Raw_enrichment_results-Unnamed_140
Caption: of the adjusted p-value of each term. See also Figure 8—source data 1 and **Figure 8—source data 2**  Enrichment results of the genes in the consensus module (colored ‘turquoise’)

Genes (379): ABCD2, AHSA1, RTN2, HK1, EFNA2, ZNF91, KCND2, ANKEF1, SPPL3, ATF7IP2, DNAJC5, RASL10B, FRMPD1, RIC8A, CELF2, TRAPPC6B, LHX2, RNF24, GABRG3, DKK3, TCF20, PIP5K1C, FAM234B, ARMCX2, DPY19L2, MSL3, TOP1, BOLA2, CTXN2, RALYL, SPTAN1, EIF3C, CSMD3, GLT1D1, CPEB3, LYSMD4, CUX2, RAB37, TRIM32, PITPNM3, LEO1, GPN3, CCKBR, DHRS13, DOC2B, POLE, GSS, CACNG4, BRSK2, CIC, ACBD4, NDEL1, TXNDC11, ST3GAL1, SLC8A3, KIFBP, STRBP, JAG2, DACH1, MATK, NTHL1, PRR14L, RNF26, FAM171A1, RTBDN, ZDHHC2, NACC1, MBD1, ZNF544, ZNF587B, CCDC183, ERC1, PRPH, ZCCHC18, KCNQ2, PTPN20, OCRL, FBXL15, KPNA3, SLC12A5, DNAL4, PORCN, LRRN4, PTPRA, ASIC1, IRS2, STMN4, SLC33A2, CITED1, L3MBTL1, FLCN, TIGAR, PKNOX1, CHST15, AP3D1, INIP, PGAP6, NPAS1, ZFAND1, ZNF706, GRIN2B, CILP, TM9SF4, OGFOD1, R3HDM4, SPRYD4, PIP4P1, RHOF, ATP6V0C, ZNF675, KIF23, SRSF6, TRIM66, PTGES2, PPP1R12C, LAPTM4B, CLSTN3, RPS6KA6, SPNS2, SAMD14, TPCN2, CDHR1, CNIH2, SFXN3, NEDD4L, TUBB4B, RALBP1, FSIP1, CRYGN, UTY, AP2A1, ASGR1, UBL4A, CSTF2, AMN1, TTC19, ZNF503, CBLN4, ZNF556, GABARAPL1, STXBP1, ADNP2, SHANK3, MAGED4B, TMEM132D, DNAJA3, GRIN1, CBFA2T3, IGSF22, SULT4A1, PTGES3, NUMBL, GRIA4, BICD1, WARS1, KPNA2, PFAS, SV2B, FBXL20, TSPAN18, CARMIL2, HDHD2, ANAPC7, GNPTAB, NRGN, TAC3, CNNM1, IQSEC3, ARNT2, CPAP, CCSER2, C20orf203, WDR74, CENPP, UBAP2, NUDT14, CACNA1H, CHPF2, GABPB1, ARMCX1, BFSP1, GALR1, MOAP1, PIK3R2, OTOGL, MADD, ARVCF, ARPP19, DDX3Y, MINDY3, LZTS1, PNMA8A, TMEM63C, PTPRN2, SLC16A7, TAFA5, BTBD1, MESP1, JPH1, NEU3, TFE3, ACVR1B, FXYD7, TMEM59L, SUPT16H, ZNF626, CHP1, CFAP410, NRSN2, SPRN, RMC1, GEMIN4, VAMP2, IFNAR1, SMIM17, MASTL, CDC6, SLC25A15, SACK1H, PDHX, CYP1A1, ABCC1, RAI2, DOK5, TCERG1L, PRDM12, NPM3, KCTD13, SAMD15, DAAM1, HCN2, CDON, HTR7, ITGA3, NT5DC3, TLE6, CAMKK2, PEG3, ULK3, MTRFR, USP2, CREB3L3, APBA1, VSTM2B, CLUL1, CKAP2, ALKBH8, PPP1R3F, C11orf71, CSNK2A1, BORCS5, CDIP1, UBQLN2, ENOX1, GCHFR, MPPED1, CHAF1B, MFSD12, ZSCAN5A, CIPC, EXOSC6, CCR10, RHNO1, GNB3, ENDOV, ASS1, FAM168A, RPA1, AHNAK2, SLC5A3, IL11, ALDH1A2, PLPPR3, CDK17, NPHS1, NR4A1, GUCY1A2, RGS6, LARP4B, ATP9A, TMEM38A, CIBAR1, APAF1, STARD5, CTSF, PRPSAP1, CFAP119, SUDS3, NRG1, TUBGCP4, GRIN2A, SHOC2, ST8SIA2, FKBP1A, HSD11B2, GIT1, CHRNA7, ITPKA, STX1B, RBM12, KLF16, CACNA1B, NRXN2, MNT, ZNF726, KCNH3, EFTUD2, HS3ST2, SEC61A2, CAPRIN1, CDKL5, CHM, ZFP64, ANKRD34C, ECD, TIPE1, CACUL1, MGAT3, TSPYL2, USB1, GMPR2, ZNF441, H2AJ, FOXH1, PTPRS, UQCC1, MLST8, AP4S1, ADISSP, KISS1R, UPK2, CACNG8, ZNF658, RIC8B, HNRNPL, TGM1, PI4KA, ZSWIM9, CSNK1G2, MPPE1, TOX4, PSMD7, NLK, TIMM29, CLTC, IGFBPL1, CDH22, SFXN2, TFR2, PDCD7, MARK4, PNMA3, SHC2, FEN1, MMP17, PGS1, CENPV, ZNG1E, KCND1, SYCE1, FBXW8, ALDH1B1, AZIN1, LMAN1L, NLRC3, ZFYVE27, NAP1L3, C17orf107, ZC3H7A, NEFL, ZNF778, DACT3, CALCOCO1, CDCA5, TMX3, RSPO2, KCNH4, POLR2C, TMEM117
Column: elife-70779-fig8-data2.xlsx-Raw_enrichment_results-Unnamed_141
Caption: of the adjusted p-value of each term. See also Figure 8—source data 1 and **Figure 8—source data 2**  Enrichment results of the genes in the consensus module (colored ‘turquoise’)

Paper: PMC9005191 (part 16 of 167)
